Gene lists read by software from the paper's tables and supplementary files (Rummagene). Names were converted to human gene symbols, whatever the organism studied; row order is not kept.

Genes (5): IL10, IL2, IL4, IL6, LCN2
Column: main.nxml--Unnamed_0
Caption: poorer motor development after controlling for covariates on all three models (p < 0.05) (**Table 5**)  Multivariable linear regression comparing inflammatory markers for HEU infants at 6–10 weeks and motor neurodevelopment scores at 24–28 monthsGM-CSFIFN-γIL-10IL-12p70IL-1βIL-2IL-4IL-6NGAL

Genes (9): IL10, IL13, IL2, IL4, IL5, IL6, IL7, LCN2, MMP9
Column: mmc1.docx-0-Unnamed_0; mmc1.docx-2-Unnamed_0
Caption: Supplementary Data 1

Paper: PMC7772888
